Paper: PMC5642539
Source: Rummagene, which extracts columns of genes from supplementary tables. Genes are given as human symbols even where the study used another organism, and not in the table's order.

Column: oncotarget-08-70097.nxml--Gene_symbol
Caption: PERP and UHMK1 were significantly associated with poor prognosis of patients with PDAC (Table **4**)  Candidate target genes regulated by miR-216b-3p in PDACSW1990PLAUGNB4FOXQ1PNMA1PGM2L1ELOVL5MBOAT2RAP2BPTGFRNATP2B4NEURL1BPERPTMTC3BMP2KLIFRCOPS8FEZ2MITFLRP12UHMK1
Genes (20): ATP2B4, BMP2K, COPS8, ELOVL5, FEZ2, FOXQ1, GNB4, LIFR, LRP12, MBOAT2, MITF, NEURL1B, PERP, PGM2L1, PLAU, PNMA1, PTGFRN, RAP2B, TMTC3, UHMK1
